Gene lists read by software from the paper's tables and supplementary files (Rummagene). Names were converted to human gene symbols, whatever the organism studied; row order is not kept.

Genes (57): IRF9 TYK2 IRF1 HLA-F USP18 HLA-A MX2 PSMB8 IRF2 IFI27 HFE IFITM2 IFIT3 PTPN1 SAMHD1 IFITM1 OASL IFNAR1 ISG15 PTPN6 JAK1 BST2 ISG20 OAS1 HLA-E MX1 GBP2 IFIT1 IFNB1 STAT1 HLA-G SOCS3 EGR1 OAS3 IFI6 IRF7 IFI35 IRF3 PTPN11 SOCS1 XAF1 IFIT2 ADAR IP6K2 IRF6 HLA-C HLA-B IFITM3 IFNAR2 RNASEL IRF4 IRF8 OAS2 RSAD2 IRF5 ABCE1 STAT2
Column: 41598_2022_22307_MOESM6_ESM.xlsx-S4-Unnamed_0
Caption: already known to respond to VitD in PBMCs or monocytes (Fig. 1C; Supplementary Table **S3**)  Supplementary Information 6

Genes (653): TALDO1 FUT7 NAPRT GAS2L1 MCAT PDF NDUFAF3 RASSF7 LSM7 GAPDH MCEMP1 HIC1 RETN PZP ATOSA NDUFB10 GET3 TRADD ASGR1 ATAD3A RYR3 CIAO2B THEM6 CLEC11A SLX9 MOSPD3 XRN1 DNPH1 PRADC1 CFAP73 ATP11C ZNF780B LTB ADAM22 COL9A3 ANKRD36 SMIM29 CNFN ZNF358 SLC39A4 MED16 MYDGF MVD C18orf32 ATG2B TRAPPC5 ECH1 RPL26L1 TPH1 STK11 HELB ZDHHC1 TMEM191B ZNF593 SDF2L1 CTSH NCR3LG1 PGAP1 ZMYM2 BSG LRPAP1 PEX39 CDK6 ZNF219 ZNF525 POLE4 C1orf53 HAVCR1 SLC66A2 ZNF81 ZNHIT2 NUDT14 MID1IP1 IGLL1 TTN TMOD2 RSKR ATP6V0C NTHL1 SNAPC2 NR1H2 KRT18 FLACC1 LRRC45 CAVIN3 NDUFS7 TLNRD1 LPP VPS13C UBXN7 CUBN SPINT2 ZNF107 NME3 DMAC1 CORO1B CEBPA FAT4 ECHDC3 ATP6V0B CDC34 TMUB1 CBX4 PLEKHJ1 COMTD1 NDUFS6 ZNF808 USF2 TOR4A SURF2 ATM IGSF9B LYL1 ALDH3B1 SNRNP25 PROX2 TMEM102 TSPAN4 DNHD1 HES4 OTUD7A MPLKIP MRPL55 PKN1 RPL8 BRAT1 JUNB TSR3 ADM GNB2 PAG1 ZNF841 RNH1 RABAC1 HOMER3 LMTK1 ZNF414 EIF4EBP1 NINJ1 IFI27L2 ISG15 NEB ZNF493 GALK1 ZNF141 IER5L TYMP CHCHD2 ZNF439 ABHD16B RBP7 METRN GPBAR1 SPATA2L OGFR GPER1 CHST7 UFSP1 CFD EEF1D ATAD5 MAST1 CEBPE STX10 DOK2 ZNF519 YIF1A CARD9 AP2S1 FAM110A BRCA2 PKMYT1 MRPS26 TMEM134 CATSPER2 PLEKHH3 CTSD CSNK1G2 CYP3A5 OAZ1 ICAM3 ZNF48 FZD2 RENBP DUSP23 ZDHHC12 UBTD1 SH3TC1 DMTF1 JUN SHOC1 ZBTB37 KCND1 ZNF484 GLI4 ENKD1 SACS SIRT6 LINGO3 UBALD1 PEX16 ZBED6 CDKN1C TBCB NBEAL1 ESRRA COPE ZNF404 SIPA1 CNPY3 IL17RC GPX4 L3MBTL1 CSTA ZNF503 CEBPB PLD3 A1BG OMG FKBP8 SAC3D1 GPM6B CLEC3B AKAP5 GARIN5A AGPAT2 TRIR SYCE1L HM13 FBXW5 TYROBP BOP1 ZFC3H1 MSS51 DGKE SLC16A11 SLFN13 POLR2E DGKH CCDC124 PIM3 TMEM238 GNPTG BRWD3 GPX1 ANKRD9 TUT4 ALDH16A1 PLSCR3 TSGA10 SAPCD2 DEDD2 TASOR2 ZNF804A ECI1 SH2B2 NFKBIL1 ZNF865 AAK1 ZNF354B APOA2 USP34 VAMP5 ZDBF2 BAD TENM1 DCTN3 RNF126 EMILIN1 BLVRB DNAJC4 ZNF628 IGFBP6 OSGIN1 PPP1R14A ZNF548 VPS51 ZC3H6 LRMDA PNPLA2 DENND6B CYC1 NRG4 NDUFAF2 NFAT5 BRI3 HLA-C STK32C ZNF284 REV3L CYBA AGTRAP ARRDC1 MKLN1 NKTR C8orf82 SLC35E4 SMC1B EFCAB13 MAD1L1 ZNF467 NDUFB7 STUB1 TRMT61A GPR27 KNTC1 LIME1 HAGHL ZNF837 COMMD5 ZNF524 KPNA5 MPHOSPH9 COX5B OVCA2 MRPL34 C5orf63 ZNF296 ZFP14 CHPF STBD1 FBP1 SYN2 ZNF718 ZBED2 BRD10 ECSIT UNC93B1 RPUSD1 RPL28 DNAJC30 TRNP1 YIF1B TMEM120A TMEM160 BDP1 TEDC1 ZEB1 CEBPD SLC19A1 LRFN4 PIN1 CPLANE1 ARPC1B CCDC85B MAP2K2 ACADS SPI1 RPS6KA4 ZNF491 RPP25 INO80D CHST12 HCFC1R1 PARD6A UBE2S ACTL10 OGT SPHK2 ZDHHC24 F12 VASP COX8A EHD1 BASP1 ZNF506 ZNF292 MDM4 CACNB2 TICAM2 COMT MIF RAB43 DAPK3 FRMD4A ANKRD36B RAB32 DDX60L RLF LTN1 FBXL8 TNFRSF4 CST3 PPP1R3G FAAP20 TSC22D4 POP7 C19orf38 MPG JUND CLTB H2AC25 PGLYRP2 RBM38 ARMCX4 GADD45G MSRB1 UQCC3 CD300C ANTKMT C6orf163 DOHH SIVA1 FDXR LRRC26 CCNQ LRP3 DPM3 ZNF518A LAMTOR1 NUBP2 LRRC25 MTFP1 NHP2 JOSD2 LRFN1 PMVK SLC5A3 CTU2 REX1BD RESF1 TSPO SPICE1 GCNT4 LMAN2 ID1 THAP7 DOK6 SOWAHD IL33R SDHAF1 MMP17 HLX CCR10 ZNF483 CHLSN TBL3 ZNF578 PYCARD PRR7 PGLS ARMC5 TAS2R3 UBN2 MCRIP1 GRN MGAT1 UTF1 MGAT4A CATSPER1 SIGLEC15 IRF2BP1 ADAP1 HLA-A MVB12A SLC33A2 MIEN1 FSCN1 TWF2 TXK TSSC4 ISOC2 ADAT3 CHMP6 PTRH1 SCAI ZNF662 IGIP FCGRT METRNL ABCA5 AK8 H2AX TAS2R4 DLGAP3 PPP1R15A NUDT16L1 HSPBP1 GPR25 PDLIM7 ST14 RICTOR NOP53 TSEN34 RPS20 SMCHD1 BLTP1 TIGD5 AKAP9 PRR5 HAAO EXOSC4 PSMG4 CENPB CCDC106 PDLIM2 ANKRD26 SLC25A1 SLC39A10 DHRS4 PEMT RBM42 NICOL1 VKORC1 DGCR6 ACVR2B DDX49 ALDOA MRPL12 MRPS15 PABPN1 ZNF700 CPTP MZT2B MRPL53 IMPA2 TFEB YDJC UBXN6 PWWP2B S1PR4 ZNF460 DGCR6L STARD10 TAOK1 TMEM223 CTU1 DDAH2 MRPL57 ATP6V1F RASA2 PTPRCAP IER2 SMCO4 CCSER2 MON2 LSM10 MZT2A RAB11B RPL13 GNB1L ZNF428 CXXC5 RPLP1 EML5 ZNF787 FCN1 RDH14 AURKAIP1 TXN2 SERPINI2 CFP ZNF708 MRPS34 SMARCD3 CDKN2A FAM184A FBL EPN1 VPS13A ALKBH7 KLF12 THOC6 MLST8 ZNF573 ARHGEF26 EIF3G CLMB ABHD8 SLC16A3 CAPN15 RTN4R N4BP2 SMG1 ARF5 SCAND1 ADRM1 ZNF775 CLTA ETHE1 TPGS1 MCRIP2 ARHGDIA ZNF581 SLFN12L RPS16 CDA TNFRSF18 ZNF605 JSRP1 PTRHD1 TMEM205 PHC3 RIN1 RNF181 SSC4D EVA1B MRPL4 TIMM13 RFX3 RAB40C ATP8A1 WDR18 BBC3 TPRN DCBLD2 PLD4 TMEM255B RELB RGS19 PFDN2 CD14 DRAP1 SAMD9 AHI1 SIX5 NUDT8 ZNF429 BORCS6 FXYD6 SLC52A2 DVL1 MTHFS GCC2 TGFB1 SEMA6A DPP7 TESC ZNF579 FBXL15 MASP2 MAP1S SESN3 CHCHD6 MBD3 VSIR SHISA4 CLPP DDHD1 TMEM121 MRPS12 SSNA1 IFI30 ZNF668 OCEL1 HMBOX1 EMC10 C1orf122 SSBP4 H1-10 PIK3CA LY6E LILRA3
Column: 41598_2022_22307_MOESM6_ESM.xlsx-S4-Unnamed_2
Caption: already known to respond to VitD in PBMCs or monocytes (Fig. 1C; Supplementary Table **S3**)  Supplementary Information 6

Genes (830): TXN GEM MICOS10 PHB1 HCAR2 MAN2B1 CA2 CMTM7 PDLIM7 BASP1 AMPD3 CREB5 FRAT1 ABI3 MGST3 TREM1 FN1 CD163L1 SLC37A2 SGPL1 FMNL3 CEBPB PDLIM4 TMEM38B OSGIN1 FZD1 LPGAT1 GMPR GLRX MSC CRABP2 DAGLA MIA DENND5A NRGN CTSL NINJ1 CLEC12A ADAM9 LILRA5 MAD2L2 B4GALT5 COX7C CD300LF KDM6B LAMC1 GPAT3 ELL2 LRP12 LRP1 SLC24A4 ABCB4 FCGBP PTGIR FHL3 DOCK2 HCAR3 PHOSPHO1 BTBD19 LST1 SLA CHST15 AGPAT4 SLC4A8 MRC2 PTPN1 PLEC ACTB MYO1E DLD TRIM47 MSR1 SERPINB1 FOXRED2 CD82 SULF2 YWHAH NDUFB7 HK3 TMEM121B RTN1 NIBAN2 WNT5B LAMC2 CD300E SAR1A MICAL2 NOL3 CIAO2A CYP27A1 ABCC1 APOE PPARGC1B DMPK OLR1 AKR1A1 ITGA11 SCARF1 SERPINB6 SCIMP SLC11A1 FERMT3 LPAR6 DLAT IBTK MAPK13 ST3GAL5 CASS4 TNF DENND6B CSF3R PDZD7 ATP8B4 SGPP2 MBD2 ALOX15B HK2 EPHX1 KCNC4 TSPAN3 ADA SLC43A2 NDUFAF4 NDUFA6 SH3BP1 FCER2 TLR7 CD40 SNX8 ALDH1A1 YPEL4 TUBB6 RHOC SLC27A3 HLA-DPB1 JDP2 RAB31 MRPL35 ATP5MK S100A6 IRF8 MET SPHK1 CFAP73 OAZ2 MEGF9 SH3BP5 VDAC2 PTX3 TET2 DPYSL2 GPNMB DENND3 RRAGD CARS2 CFP GDF15 CP ITGB5 MATK PLEKHA7 CDKN2B VNN1 HCK NAPRT ARHGAP26 MARCHF2 CREBL2 NDUFA13 HBEGF HLX VASP NRROS STS ACAA2 TCF7L2 WDSUB1 ZYX INSR CLEC4A DTX4 DAPP1 ASGR1 MPC1 ACY1 HLA-DRB1 SMPDL3A COQ2 PTPN12 CCR2 TNIP3 SWAP70 CTNND1 VSIG4 TMEM255B PRKCD RASGRP3 NDRG2 PMP22 ATXN1 LRRC32 UQCR10 HLA-DMB NIPAL1 ARL6IP1 COX6A1 NDUFB9 ABCC5 FOXN3 DRAM1 CTNNBIP1 PMFBP1 EVA1B ASCL2 CALR NRG1 CLEC11A NISCH ATG7 NUDT4B ELOVL7 NDUFS1 SRA1 IDH3A CHST2 RASA4 MPO TCEAL9 PLBD1 MB21D2 TNRC18 FYB1 GAS6 ARHGEF40 NIPSNAP2 CCNY SIPA1L2 GNA15 SLC22A4 ESRRA IQSEC2 RNF24 BACC1 STARD10 RAB7B C1QC NDUFA8 SDHD GHITM PSEN2 GLIS3 AP5B1 DUSP6 CCSER1 ADAMDEC1 GSR LIN7A CKAP4 LILRB4 TBC1D14 ATP5PF PCTP APOC1 SUSD6 MT1F HPCAL1 RPS6KA2 MKNK1 CASP1 IL18 USF2 STEAP4 UQCRB COXFA4 MFSD2A ATP5MC3 PEAK3 IMPDH1 COX8A SDHB SPINT2 MDH1 FLVCR2 MAFF QPCT MMP14 COQ9 TMX2 FAIM2 MMP9 ORM1 TIMM21 EMILIN2 MIX23 ABCC3 SLC25A5 VAMP5 CD180 NDUFA5 ADCY7 EHF TM6SF1 RASL10A LTA4H SH3TC1 VDAC1 SCOC CTTNBP2 COX6C TGM2 ABHD5 MT1H CTSD DHRS9 CCL22 BDH1 SMIM11 SHB SLC19A1 GALNT6 PIK3R5 AGPAT3 CRIM1 CPED1 ACE DOCK10 NAGK FAM20C LAMB3 VNN2 ECI1 ETS2 THBS1 RNASE6 BCL2A1 FCHSD2 ATP5F1B SLC8A1 ARPIN IRF4 IL18BP UTRN ATP2B1 MSL3 LTBP2 NDUFA1 SLC22A15 DMWD IGFLR1 EIF1AX SNX29 INF2 NRP2 SAMTOR GPR68 CKLF PARVG GASK1B ENG SPR SLC7A8 THEMIS2 THBD CDKN1A MT1X VASH1 ACO2 MTFP1 RNASE1 ST3GAL2 CCRL2 NECTIN2 FCN1 MPEG1 CTSH ADGRE2 LATS2 H1-0 RNF19B FXYD6 STK32C TMEM144 CPEB4 PPA1 MRPL15 S100A10 NFKBIA LOXL3 CXCL9 COX7A2 C3orf62 UQCRQ CARD9 FES SLC39A8 HSPE1-MOB4 ACSL1 CARD16 MS4A4A COX5A DPP4 ZNF438 S100A9 JUP FSCN1 SSBP4 ENTPD7 SEMA6B WWP1 EMP3 SIPA1L3 S100A4 PLEK ANXA1 MYO7A CLMN ZNF467 APOO F13A1 CYP24A1 FH NDUFA9 RCBTB2 QARS1 GSN PLOD1 UQCRFS1 ZNF366 HTT ORAI1 SOAT1 IRF5 KCNMA1 CAMK1D ARAP1 HSPB1 DNMT1 APBB3 C1QB ATP5F1D PAPSS2 TIFAB WNK2 NQO1 ADCY9 CYC1 FGD2 LMTK2 CCL8 TOMM40 ATP5PD OSM LSP1 VMP1 KDM7A FUOM NDUFB5 LMNA NUDT1 ZNF710 HPSE SDC2 PDCD6IP FGL2 ZMIZ2 CEP170 FOXO3 CCL7 KCTD12 TGFBR1 VSIR ZCCHC2 SAMSN1 ACVRL1 CLEC10A ATP5F1A CHST7 HLA-DQA1 CTTNBP2NL UQCRH CSF2RA PPIF PDPN CEBPD NDUFS4 DYSF OLFM1 ZC3H12C MARCKSL1 HIF1A S100A12 MCL1 NDUFS7 TRIM36 FNIP2 CXXC5 TBC1D2 PPM1M PPP1R14B LOC102724594 PIR NRIP1 OAF PDLIM2 UQCR11 PDHA1 AGRN UBXN11 PRNP ALOX5 SLC31A1 TGFBI FRY ETV5 TBC1D1 TNFRSF4 SEMA4A GPR162 FBP1 FLRT2 GPCPD1 TACSTD2 LILRB2 CFLAR TDRD6 PFKFB4 EFL1 SEMA3C NOTCH3 PRDX1 ADAP1 CD101 JAG1 RHBDD2 CYCS PRXL2B ZBTB7B CTTN CAMSAP2 SFXN4 PXN LGALS1 MPP3 CAMK1 CD2AP SLC66A2 COX4I1 LGALS9 FURIN CAB39 LYSET COX5B BAIAP2 PLPP3 GATM HTRA1 RAB20 TACC1 NFXL1 SLAMF8 ZBTB46 TNFRSF18 TLR1 CCL24 HSPA9 ANXA2 SLC25A19 TNFAIP8 PGAM1 DHRSX BCAT1 CMTM3 PLXND1 UQCRC1 CD276 FCGR2B BHLHE40 CHCHD10 MYO9B NT5DC2 MGLL RTL5 SCTR GADD45G ARHGAP31 MARCKS IL1R1 TMIGD3 NDUFB8 FAM135A PTPRO RASA4B SYNGR2 CD4 MN1 FAM20A KLHDC8B PFKFB3 STEAP3 DEPP1 CLIP2 CD14 TASL OPLAH C2CD2 IDH2 DUSP3 DDAH2 RRAS RAPH1 RUFY4 SQSTM1 WDR91 CDC42EP4 NOD2 MARCO ITGB8 CD1E THBS3 LILRA3 SIGLEC5 PTGS1 TMED8 APOBEC3A ADAM8 KCNJ2 LRPPRC GRINA UBE2J1 FOSL2 TRPM2 SMIM3 OTULINL ARL6IP5 MTX2 ITPR1 PTMS FPR1 TNFAIP6 ZNF589 CLCF1 SLC9A3 NDUFB3 LRRC25 G0S2 DPF3 SOX4 DRAP1 GM2A TXLNB AHNAK IFNGR1 EPAS1 ZNF281 RXRA ITGAX GPR35 NAMPT NEK6 PXDC1 TNFRSF12A MCRIP2 CNIH4 PEA15 FLNA RGS14 SLCO2B1 GCLC CALM2 SNTB1 LCP1 NDUFB10 CLPB WARS1 KCP PRDM1 MYO1C FASTKD1 CLDN23 SECTM1 JUN PNPLA1 RHOU FAM162A GOT1 CDCP1 SDF2L1 HIP1 STX11 DSE EPHB2 TBC1D2B AK8 MT1G ALCAM EFHD2 GJD3 CDK14 SRGN CYFIP1 SLCO3A1 RAB38 ANPEP PLD2 NRG4 MCOLN2 PVALB MOB3B VMO1 CD74 ARHGAP10 PAK1 IGSF6 CHST13 NID1 SPECC1 ATP5PB TNFRSF8 CD93 RHOG SRD5A3 KGD4 ENPP2 MGST1 ADM SEMA3A AHRR PLTP TSPAN33 LGALS9C CHCHD4 SUCLG1 CSTA STAB1 MAP3K7CL RASSF4 ASRGL1 PIK3R6 GCNT1 ATP5MG TP53INP2 ATP5F1C GRK5 NDUFS5 AQP9 IL21R FPR2 ADAMTSL4 AFG3L2 WWC3 SELENOP ATP5MJ TOR4A CPQ NDUFAB1 PRCP HLA-DPA1 HLA-DRA CD1C TMEM164 RASAL1 CD84 ATP1B1 PELI2 SEC62 SAT1 MRPL12 IRAK1 CYRIA UCP2 LGALS3 ATP5MC1 CDA EXTL3 ATP5PO ID2 LPAR1 INPP1 CIITA SEMA4C HLA-DQB1 TTLL5 CARD19 ACVR2A EXOSC5 FPR3 GPR34 GPR65 MTX1 ITGAV PFDN1 HIPK2 FUT7 MTLN ADORA3 PTTG1IP ASAP2 SULT1C2 TLE4 RREB1 RGS12 GNAI2 UBASH3B B3GNT2 TNFRSF21 GPR141 PLA2G7 FRMD4B SERPINF1 SHF PRSS36 MCTP1 CD81 FUCA1 LYZ ACVR1B IL13RA1 UQCRC2 ASPH MCEMP1 SNX10 ATP6AP2 PHLDA1 ADAM28 HLA-DMA CRISPLD2 HSPA1A SPRED1 IER3 CBFA2T3
Column: 41598_2022_22307_MOESM6_ESM.xlsx-S4-Unnamed_4
Caption: already known to respond to VitD in PBMCs or monocytes (Fig. 1C; Supplementary Table **S3**)  Supplementary Information 6

Genes (25): IFITM3 SOCS3 IRF1 PTPN6 IRF7 XAF1 OAS3 MX1 OAS2 IFITM1 IRF9 MX2 STAT1 IFI27 USP18 IRF2 IFIT2 TYK2 IRF5 SOCS1 GBP2 ISG15 IFIT1 IFIT3 STAT2
Column: 41598_2022_22307_MOESM6_ESM.xlsx-S4-Unnamed_7
Caption: already known to respond to VitD in PBMCs or monocytes (Fig. 1C; Supplementary Table **S3**)  Supplementary Information 6

Genes (1213): EML3 RCL1 KLF4 ZNF467 CLIP4 ZNF641 PMVK STK25 ANKRD13A ARHGAP32 ZNF630 FRMD4A ZBTB4 COQ10A ATP5IF1 WDR81 LYRM1 NDFIP1 LTAP1 KLHDC8B EXTL3 NUSAP1 RHOG RECK NUP37 TLR5 FOSL2 PYGO2 OGG1 ASF1A TNFRSF10D RBM23 SERPINB1 PRRC2B SERPINF1 SLC25A43 RPS6KA4 LXN INO80B EXOSC7 SLC24A3 CARM1 CPM NDUFA2 TMEM50B C4orf33 ETFDH THOC1 CARS2 ACTN4 LGALS3 NAXD PRNP HTRA1 ZNF787 CDA ARL4C CHST15 LCP2 SPATS2 NUBP1 LANCL1 PRMT7 CAP1 CAT CD81 CD69 RAB11FIP2 POLR2F SWAP70 KBTBD2 PUDP UBASH3B UTRN CENPW TRMT1 OSGEP BCL2L2 VPS35 GPCPD1 OAF GBA2 STK40 RPL36 RIN3 RNF114 SLC22A15 OLIG1 DUSP3 RASSF4 LRRC25 CXXC1 HLA-DMA ICOSLG CDK14 MUL1 SLC9A1 IQSEC2 GADD45A PDIA6 WDSUB1 EIF1AY KCNMB4 ALKBH7 DHPS BLM RFXANK STING1 OXSR1 RBX1 CFP BMP6 HAX1 ZDHHC5 KLF6 IGSF6 PHACTR2 CLASP1 SPR KLHL12 PEF1 TM2D2 LRG1 B3GNT2 DOCK2 TMED10 MRPS6 PLEKHA3 DPCD THBD HLA-DMB VPS8 MPO B3GNT8 FCN1 HSD11B1L IRS2 GALK1 BYSL RBM18 ADD1 CD2AP CAPZB DLL1 APOBEC3C GPBAR1 RPP25L ESRRA MS4A6A SRA1 SGK1 SSBP4 POFUT2 RGS14 CRIPT LAPTM4B SNX2 SIRT6 TPST1 SFXN4 SEC11C FGD4 GAPT ALCAM SLC49A4 FAM217B MYO9B ELOA SHB ADCY7 C4A SLC48A1 GSPT2 DDTL WWC3 TRUB2 CPAP ARHGEF6 TMEM39B TIMELESS NT5DC2 PTTG1 STX12 CRAT VTI1B ENTPD7 GPT2 CD4 TMEM160 BFAR NEURL1B DUSP28 ENKD1 TOP1MT PHGDH PIK3CG C1QB SLC27A3 SLC68A1 RPAIN MRPL36 TOB2 PRMT2IP PLXNA3 ALOX5 C15orf40 ORMDL3 RPS26 BRAF OAZ2 PHF10 CHCHD3 DEGS1 WRAP53 SUV39H1 GAL3ST4 CRELD2 LOXL3 ATP5PD IFI16 NMT2 BLTP3B SLC11A1 WAS PGD PLK3 NEURL4 PTGS1 TXNRD1 DOCK10 L3HYPDH UBAC1 FN3KRP GPR141 ALOX5AP PIP4K2A PTPN1 POLA2 TULP4 SMIM1 STK10 NDRG2 BTG2 STRBP TSPAN33 ACP5 GDF11 CCDC88A EIF4EBP2 LILRB4 SMIM3 PAQR4 ARHGAP18 TBP DNAJC11 EGLN1 SLC38A2 PRXL2C SLC37A4 TMEM71 VASH1 ZNF589 ABCC4 TNFRSF21 IL13RA1 DUSP2 FZD5 SAFB TIMM8A PRXL2B B4GALT4 ENPP2 IFNGR2 ADIPOR2 MBIP FUT7 CD300LF SLC25A17 C2orf42 NUDT16 CLN6 FEM1A RAB20 GPN1 SLC35F6 LIAT1 SCRN1 ARRB1 ODF2 SAE1 QTRT2 CCNQ LYPLA2 RAP1GDS1 TWNK CREBL2 SLITRK4 CIITA EML4 NSRP1 TPK1 UBE2T COQ2 DOK2 MCL1 GRPEL1 GRK5 CST3 GPR35 RAI14 OXLD1 HERC2 ATP6V0A1 SPPL3 PRKAA1 RFC2 LSM2 SLBP ACVRL1 R3HCC1 IQGAP2 UQCRB SPNS1 SEMA4D RTL6 ACTB SDF2L1 CA2 IER2 NOTCH1 EIF4ENIF1 ABITRAM PBX2 MIMS1 HSD17B4 ACSF2 CETN2 ATP5MC3 CDK20 FGD3 FPR3 TREM1 GNAI2 DIP2B ZNF426 WDR54 PINK1 PTGES SERTAD2 ME2 DACT3 TESK1 ARHGAP10 DDB1 RNF170 LIG1 MMD GLRX ACACB PCBD2 ARRDC4 CD151 RNF113A DNMT1 POLB DCUN1D4 SLC25A19 ARHGAP27 SLC25A26 CDR2 RFX5 ELP4 PDXK NCDN E2F5 JAK2 PARP11 TBC1D2 CCDC93 TMEM64 RRM1 HABP4 GTPBP8 NAAA AP3M2 MAP3K10 SESN2 PEX16 BSDC1 RHOB CAMK1 HINT1 PAOX SULF2 DPYSL3 KIAA0040 PLCG2 FZD1 NECAP2 C6orf47 NAPB EGR1 DR1 FGL2 COG5 ZNF592 PET100 AKR1A1 WDR11 MAP3K6 UVRAG ATP8B4 RAB11A CITED4 UNC93B1 STX8 LYPLAL1 NRBP2 RPL41 TERF2IP ARF3 PPP1R11 SEMA4C ELF1 SLC43A1 ASCL2 NOD2 H3-3B GNGT2 SPRED1 TYSND1 ZBTB46 RAF1 SNRPB MYO1F FLYWCH2 RPN1 VAV1 NFIA RBBP7 CRISPLD2 LILRB3 RHNO1 CX3CR1 ATP9B RCBTB2 DCAF11 PAK1 REEP4 STAB1 QTGAL DNAJC27 VNN1 GATD1 EIF1B CLDN23 KCNK6 ABHD12 CD101 RAB32 MTRF1L STK36 SIK3 TAPT1 HDIP1 OLR1 ABCF3 TUBB2A GRSF1 TRABD2A GMPR2 TM6SF1 MRPL46 IFT172 ELF4 FOXRED2 UQCR11 S100A4 MTMR3 STAMBPL1 JPT1 EIF3J CHSY1 SOD1 TMEM129 NDUFS5 ZFHX2 PLXND1 ALDH16A1 NLN KRI1 PNKP SDSL ZNF385A ZNF672 LASP1NB ZMYM4 LRRC3 IFFO2 FCSK SLC22A4 PPDPF FGGY C2CD5 BCAT1 YWHAH AP5B1 NFKBID NINJ1 DDX54 NISCH RNF138 PI4KA SAMHD1 BIN1 ORAI1 HBEGF MICAL1 TMEM181 RAB28 PLA2G15 SSR1 LMAN2L C6orf136 XPR1 HAUS8 SFXN1 ACAD8 SLC44A2 ADCY4 SLC19A1 UBE2Q1 NSUN3 ELL3 BAG1 NSMAF DVL3 APOO MAPRE3 TMEM209 KCTD15 CALM2 SRSF7 MFSD2A AACS NDUFAF8 CCDC106 SFT2D2 SNTB1 SH3TC1 PPP1R3D SPRED2 CSNK2A3 COX8A U2AF1 HCFC1R1 F8A1 TUFT1 CD99 CD47 PCMT1 ANXA2 ATP2A3 TRIM27 HOOK2 PMF1 MAD1L1 SCIMP ZFYVE21 EOGT NIPSNAP3A SUMO3 YJU2 MAN2B1 MTG1 RNASE1 SHKBP1 UTP6 CSTA PXDC1 INTS10 IBA57 HMGN1 SLC2A14 TIGD6 ZNF446 WDR55 JAZF1 ENOSF1 SETX APOM GADD45B PPA1 YBX1 AQP9 TRPT1 NCKAP1L ZSWIM1 PELI2 UQCRC1 TMEM164 SEPTIN9 FZD2 ABHD8 ZBTB17 KIDINS220 PCBD1 SLC25A38 ULK3 KDM5B BCDIN3D RHOC LMAN2 PLEKHG3 DRAM1 TAGAP ENG PRCP GIMAP8 DIAPH1 RABL2B CD74 DHRS1 BRPF1 SLC39A10 CMTM3 TMEM62 TSPAN3 SEC61B CHMP4B ACO2 ZIK1 MAPK1 STAT5B DNAJA2 KNSTRN MSANTD4 NCOA7 DGCR2 TRAF3IP3 MYLIP MECP2 DDX60L CCND2 SLAMF8 TXNDC16 MSN PRKCH LUZP1 MOV10 NTMT1 FMO5 RAB3IP PTGFRN IPO5 PCTP FHL3 SNX4 ZCCHC9 DYSF CARD19 RASAL1 VPS37B DPYSL2 CCDC97 SOAT1 TRAM1 NSUN5 PLOD1 LNPK GSTO1 SUN2 GDI2 CLINT1 GYPC WIPI1 NDUFA3 PRCC DHTKD1 PTTG1IP SFT2D1 POLR3GL ACAA1 GFOD2 PLA2G7 DGCR8 BAG3 ITCH RPS6KB1 FLVCR2 ISOC1 FXYD6 IL6R MPEG1 GPR34 DRAP1 ESS2 IER5 TMEM51 POTEG PTGIR PITPNC1 ELL SZRD1 TMEM91 SRPRA AHNAK USP10 SLC26A6 CCDC112 ARHGAP9 HIRIP3 ING2 ATP1A1 ERP27 USF2 PLBD1 ZYX HDAC3 SIN3B GUCD1 HLA-DPA1 LIX1L FASTK ALDH9A1 SCOC EHD4 RNF14 NRIP1 FEM1C SKIC3 LMNA ATP6AP2 FKBP15 HGS TCTA KIF20B PEX19 CACTIN ADPRS POLD4 TBC1D23 BTG1 YTHDF3 TMEM33 UBQLN4 CRYL1 FCHSD2 YIF1B RAB2A AGGF1 PTMS USP14 G0S2 CD58 ACVR2A AP2A2 STRN4 CIC NOD1 ZNF438 SPATS2L ABCB10 GALNS NDUFB9 ZNF174 EXOSC10 CDK2AP2 DIPK2A RBBP4 STIM1 PLA2G4C FYB1 GPR65 PALLD ABHD14B AP1B1 HLA-DRA BCAR3 GON7 SRGN KLF2 GPR183 PBXIP1 TSPYL5 ZDHHC3 PHF5A DNAJB11 TUBA4A SIL1 NUDT22 TNF SNRPC PALD1 ZNF689 PTRH2 TPMT RRAS GTF3A KLHL26 JPT2 PTGER2 FKRP CYSLTR1 ARHGEF40 BCKDHA TXNDC11 TGFBI IGF2R C2CD2L PIAS1 OTULINL EXOSC5 RPRD2 CHMP4A NME7 LGALS9B INTS9 LIN37 KIAA0586 IDH2 SAC3D1 LY96 COX7A2L ST3GAL5 OPLAH SEMA3C GIMAP2 TLR6 ABHD5 SPAG9 MEF2C RNASE6 ZFP82 COX6B1 XPO1 PXMP2 PCBP1 MBD6 SLC25A37 ZNF629 CFLAR TBC1D14 NETO2 C10orf105 SP100 CASP9 FSCN1 ITGAE PFDN1 GABARAPL1 CAPN1 ADAM8 AGO1 NCOA4 PCGF1 B4GALT5 CCL22 RSAD1 TRIO XKR8 PHETA2 ASF1B FEN1 SLC2A8 INPP1 LEMD2 MRPS23 PRDX1 IPO4 GPSM2 ASNSD1 RAB35 GPR132 SOX4 XPO6 THEMIS2 NUP210 CALM1 JAG1 RNF125 PRC1 TLE4 NDUFA6 CIRSR ITGAM SPINT2 ZNF649 ARHGEF2 APOC1 EFNA4 MARCHF1 BAG6 NAF1 EEF2K RAB24 GLIPR1 SIRT2 RPL8 EMILIN2 LTBP2 MNDA SAT1 ANPEP TBCE DNAL4 NDUFAF4 MCM6 S100A6 TUT4 CCM2 ESYT1 PSKH1 ZBED1 GRINA PAPSS2 MTHFD2 SGPL1 MAML2 DCAF12 CNNM3 PIGM ATG2A DENND5A HSPA9 EIPR1 APOBR APMAP TACC3 UGGT2 EBLN2 ASAP2 PLEK2 RPA1 BHLHE40 ZBTB42 HSPB1 ORC3 NR2C2 ARID3A PPARGC1B TMEM79 SLCO2B1 OLIG2 MARVELD1 PEA15 H2AX DIS3 PPP4C TMEM123 NCK2 TSG101 CRIP1 CD14 SCLT1 RFC4 JDP2 CAMKK2 ECSIT TOR4A HPSE FKBP5 CCNB2 LRRC8C YY1 EEIG2 FAM107B KLHL24 EAF2 IGF2BP3 ARRDC1 ITPR3 OSM BASP1 NFXL1 LAPTM5 RAP2A CD93 POM121C TMCO6 NSMCE4A SNX8 RGS1 ETV5 EVA1B GEMIN8 CTTNBP2NL SFXN3 MED4 REL PLIN2 GOLPH3 FOXJ2 ZNF680 RRBP1 ECI1 SEC62 TRIM41 PNPLA2 ZBTB44 MEFV AURKAIP1 ADAP2 ARPC5L DCUN1D5 ANXA4 S100A10 PITPNA IVD NUP43 GNL1 LRP1 DPY19L4 ACP3 GPAT3 KLF11 OPN3 EEPD1 PLB1 CDK6 YPEL4 TMEM186 CACNA2D3 COQ9 SLC43A2 ACOX2 FIRRM IFI27L1 SLC31A1 RAB34 MOB2 DYNC1I2 TP53BP1 PKD2 BMP2K RB1CC1 TOB1 CCT7 ZBTB43 NT5C3B NAGK RDH5 LEPROT SLC66A2 PPT1 MRPL9 SNAP47 POU2F2 TESC CALCOCO1 FYCO1 STX18 SLC35F2 PTPN11 YTHDF2 MRTFA CSF3R EIF2AK4 TBK1 PGS1 PTBP3 CAB39 RGS18 VAMP5 SASH1 BCAS2 GNS RAB11FIP3 PEX11G CCNYL1 KATNA1 KIAA1191 BORCS6 FBP1 ELP2 DDAH2 ID3 HDAC6 EVI5L ATP11B ZNF281 C6orf62 HNRNPUL2 TLR7 DENND1C EDN1 ARHGDIB RGL1 TNFSF10 ZNF581 ENO3 WASL RCC1L MAPK13 NDUFA8 SERINC2 GIMAP4 TANC2 MMACHC JUP FARP2 NSDHL BBS1 MAF1 EMC6 PNKD PPP6C GLI4 IP6K1 NOTCH3 ADAT1 ORM1 CLEC10A ATP1B1 GAS2L3 HLA-DPB1 ATG5 CCDC71 WDR19 SLC66A3 KANSL3 PRSS36 PGAP2 LPAR6 TIPE2 MTHFD2L LRRC8A CLN8 ABI3 SH2B1 ACTG1 TRAK1 DLST FUZ DRC10 NEDD4L INTS12 ZNF784 PCSK5 CKAP2 ACSL1 HINT2 TYROBP GALC BRPF3 ZNF518A LGALS1 CALR FOXN2 EMP3 METTL25B PARP6 CRADD RALBP1 TPI1 WDR45 ELOC RNF123 OSBPL5 BLOC1S5 EZR SNAPC2 CKB MVD HK2 TMEM60 GNE VPS33B LIMA1 SAFB2 NAGA EFCAB11 ZNF576 SCNM1 CHMP6 CNIH4 RMI2 FAM219B KIAA1328 DLD MCAT YARS1 THBS3 FAR1 PRMT2 SCAMP2 POLR2J2 CHLSN DZIP1L CEBPB ZNF318 PRIM1 CXXC5 NECAP1 CHST7 CCNT1 RPRD1A TUBGCP2 FES NOLC1 ZDHHC17 SLC33A1 TARS1 ZFR CLCF1 DHRS9 RGCC GPR162 KGD4 CD300A DOP1A MYCBP2 POMT2
Column: 41598_2022_22307_MOESM6_ESM.xlsx-S4-Unnamed_8
Caption: already known to respond to VitD in PBMCs or monocytes (Fig. 1C; Supplementary Table **S3**)  Supplementary Information 6

Paper: PMC9588043
